Paper: PMC12522290 (part 1 of 3)
Source: Rummagene, which extracts columns of genes from supplementary tables. Genes are given as human symbols even where the study used another organism, and not in the table's order.

Column: 12916_2025_4392_MOESM2_ESM.xls-Xenium_custom_probe-Gene
Genes (241): TNFRSF17 PPP1CB CCR2 PLA2G7 SNCG FCGR2A CD7 ITGAM ID1 EPCAM GZMK PPP1R1B CD163 CD19 NTS THY1 NCR1 ICAM2 TNFRSF9 PDGFRA IL2RA KIR2DL1 CDKN2A TNFRSF18 CCL5 KLRK1 CD38 LY86 ACTA2 PCBP2 PPP1R15A CD40LG IL7R SFRP4 MYC MCAM ERBB2 HAVCR2 SELL FCER1A IFNGR1 ISG15 CD276 PSMB8 SDC1 STAT1 PDPN EIF2AK2 KIT CD40 COL1A1 PCBP1 SLC18A2 CR1 TCN1 JAK1 BCAM ITGA6 TIGIT FLT3 KIR3DL1 NCAM1 C5AR2 CD44 CD68 FOXQ1 RB1 ICOSLG CLEC14A CD96 CD244 ITGA1 EIF4E3 TLR4 TRAF3 TMPRSS11B CLECL1 IRF8 EIF4E TNFRSF13C FASLG CD1D GDF15 ITGAX XCR1 CTSG VWA5A CXCL6 SERPINB9 ITGAE TNFSF11 KIR2DL5A CD47 KRT2 SERPINB2 CD36 CD52 ANXA1 PTPRC CXCL2 HLA-B FCGR1A ITGB1 CXCR4 CSF1R CD24 GZMA CLEC4C CDH1 HLA-DRA CD1C THBD CEACAM1 JAK2 TNFRSF8 CXCR3 CD3E CD69 CD55 PPP1CA HLA-A E2F1 CD83 CD86 HLA-C PPP1R1A KLRG1 CD34 MKI67 HLA-DQB2 SELE IL1R2 PDCD4 CD8A BAX CD27 EIF2S1 TNFRSF13B IFIT3 CD48 RPS2 CD58 CD14 PPP1CC CXCL9 CD4 MX2 CD274 FAS IL3RA JCHAIN CXCL10 CCR6 COL1A2 CD79A CCL27 MYBPC1 GZMB FOXP3 TNFSF10 ITGA4 TNFRSF14 CEACAM8 CD5 PECAM1 TAP1 ATF3 CCR4 MS4A1 TNFSF9 ITGA2 TFRC BTN3A1 SFRP2 FDCSP CCL19 CD226 ITGB7 EIF4EBP1 APOBEC3A LAG3 EIF4A1 CTSK ICOS PDGFRB NECTIN2 NCOR2 CR2 VWF NT5E KLRB1 HIF1A FCGR3A PDCD1LG2 TCIM BTLA MME ZAP70 CD3D CD28 CD2 EIF4G2 CCR7 PTGDR2 CD70 CCR5 CTLA4 NKG7 SERPINF1 TREM2 TNFRSF4 CD8B LY75 C7 MX1 STAT2 CXCR6 VEGFA UCHL1 SPRR3 CD80 VTCN1 CLEC10A HPGDS TP53 EGFR MS4A2 CPA3 IL33R PVR CCR3 CXCR5 FGFBP2 ITGAL LILRA4 TAP2 RERGL PIK3CA RPL23A PDCD1 EIF4G1

Column: 12916_2025_4392_MOESM2_ESM.xls-Xenium_custom_probe-Ensembl_ID
Genes (196): PECAM1 FDCSP FOXQ1 FLT3 SERPINB2 CD40LG IL3RA PCBP1 HLA-A TNFRSF13B EPCAM HLA-B CD47 CXCL2 PPP1CB CD68 GDF15 MX1 PDGFRB PPP1R1A RPS2 CD69 PPP1CC CCR2 FAS CCL5 NTS ERBB2 UCHL1 CD52 PDCD4 FGFBP2 CSF1R CEACAM1 MS4A1 HAVCR2 CEACAM8 C5AR2 PCBP2 FCGR2A PPP1R15A JAK1 CCR4 GZMB HPGDS NCAM1 PDCD1 CD24 SELE TMPRSS11B CD276 IRF8 CR2 CXCR6 FOXP3 CDH5 CD79A CLEC14A LAG3 NKG7 HLA-DQB2 ISG15 STAT2 MYC CCR5 CCL19 PSMB8 CXCL6 FCER1A EIF4A1 ID1 TNFRSF9 SFRP4 CTSK ITGB1 EIF4G2 CD7 CR1 GZMA CD8B RERGL CCR7 MX2 FASLG CD70 SERPINB9 BAX ATF3 PDGFRA TAP1 CTSG IFIT3 ZAP70 CD38 PPP1CA CD48 JCHAIN SLC18A2 TCIM ICOS ITGA1 TAP2 TNFRSF17 ITGAL BCAM CLEC10A TCN1 CD55 VWA5A MYBPC1 CD36 EIF4E3 SNCG CD274 CD3D EIF4G1 CLEC4C CD14 CD34 JAK2 PLA2G7 CD44 ITGAX IL33R CD244 CD27 VWF LILRA4 HLA-C CD83 BTLA IL2RA CD96 RB1 CD1D CD4 CTLA4 RPL23A LY86 ITGA2 CD28 APOBEC3A SPRR3 FCGR1A IFNGR1 TREM2 SELL ICOSLG CD19 MS4A2 BTN3A1 CXCL9 CD40 PPP1R1B CXCR4 IL7R CD2 EIF2AK2 EGFR ITGAM CD3E CCL27 CD163 ITGAE ITGB7 CD58 CCR3 SFRP2 ITGA6 ICAM2 CD86 RPS15 CD5 CXCR5 FCGR3A CPA3 CXCR3 CD80 VEGFA CCR6 CXCL10 EIF2S1 ITGA4 GZMK CDH1 HLA-DRA CD8A ANXA1 STAT1 CD226 IL1R2 C7 MKI67 PIK3CA SERPINF1 CD1C

Column: 12916_2025_4392_MOESM6_ESM.xls-Comparison1A-Unnamed_0
Genes (2378): AK3 EPHX1 HINT1 FOXA1 CIAO3 IL7R NDUFA6 ZNG1A KIT DDX55 EIF3B TAF7L IRF2BP2 APEX1 DNAJC1 MVP PCMTD1 MCM8 DENND11 ASRGL1 IGBP1 SNRNP35 IL2RG HMGN5 CBX1 KRT16 POLR2H TSC22D1 RPL34 HLA-DRA EIF2AK1 CARS1 TTC3 SCFD1 SRSF9 DNAJC7 MT-ND3 IFIH1 MYB HMSD RNF145 JUN SERPINB6 NUCB2 AGA FBXO7 PHLDA2 IKBIP MAP3K1 ZRANB2 PHKB DDRGK1 MT-ND1 NSRP1 ISCA1 ROMO1 PTGES GSTO1 EDARADD EMC4 SUN1 RPL30 PHF20L1 TM7SF3 NUDT22 PXMP2 PER2 EHF IFFO2 KDM2A RAB27B TUSC2 NPR3 SYTL1 RPL26 HLA-DRB1 KEL ITGAV H2AZ1 CCNL2 ZNF296 LAPTM4B ARAP2 ZFP36 VMA21 IDH3G RB1 EXOG COPB1 PET100 TMEM106B KRT18 PLEK VPS29 PNKD ARMCX3 STX8 MDK IRF3 SMIM30 ERP29 MIX23 LMF2 ORAI3 EPM2AIP1 CERT1 RNF126 B3GNT2 ZNF302 CPNE1 ZC2HC1A YAP1 MRPS34 ADISSP S100A9 OS9 TSPAN6 PIK3C2A MYG1 RAD51C ATP5F1E FRS2 PDIA3 CHCHD1 TNS4 SNRPG ASPM HAT1 PIN4 LSM3 KPNA2 PGM2 IARS1 TM9SF2 WDR54 SRSF3 WEE1 MRPS25 TBX1 CYP4X1 HSPA8 ELF3 NDUFA8 SDF2 GULP1 SELENOT FXYD2 CDC26 CAPN1 IER2 SIRT1 CENPA RPL13A TP53I11 CTSC HADHB MRPL51 IRS2 NDUFA1 NDUFB9 C12orf43 CHD7 ING5 C5orf15 SYCP2 C9orf40 PLAU KRT13 CD8B2 TMSB4X ITGB8 ACTN1 IVNS1ABP TALDO1 KHDRBS3 KDSR ALYREF CLSTN1 FAM168B TOLLIP SAMHD1 CRYBG3 MAGOH CCDC66 ADGRV1 SLIRP KCTD1 PSMD9 PHB2 PRNP NCBP2 STOM MAP1LC3A SERPINB5 ZNHIT3 GSTM3 PCF11 EPHB6 RNF141 SRSF4 MAN1A2 GLS2 RRM2B HNRNPU PSMB3 PPT1 EFNA1 DARS1 ATP2B4 POLR2I ACOT11 FRRS1 NBL1 ISCU NCOA7 KMT2C IRF1 CTBS WDFY2 RPS14 PATJ MAP1LC3B ANGPT2 MRPL27 SNRPF DNAJB9 XTBD1 INTS6L NDUFC1 ARL1 TROAP WNT2B SPSB3 ELF1 GTF3C6 AMPD3 MIER1 MYL6 TNIP1 KRT6A SCD5 MAP2K2 RCC2 CROT BIRC3 FBXW7 USP38 PDGFA CNFN EXOSC7 MAPKAPK5 GNAQ TPP1 CBX4 SALL3 SERPINF1 MRPL43 ARRDC3 TNFAIP2 RPS10 GADD45B RARS1 DEDD2 RELCH TMEM167A CTNNBIP1 PEBP1 ADRB2 LRP6 MRPL52 GAMT HLA-DPA1 S1PR3 DUSP6 ATP8B1 ARHGAP26 BMP2 YWHAB TRMT10A COMMD10 JUNB NT5C3A HCAR3 CCL20 HARS1 PRDX4 MED10 PFKFB3 POLE4 ZNF267 EIF2S1 PTGER4 ZNF655 LETMD1 ZNF185 LIN7C RBM33 ENY2 SNRNP25 UBE2G2 PSMB5 ESRRA SMARCA2 DHRS7B GCSAM SRRM2 PSMA4 KRT7 TMEM33 AMOTL2 HP1BP3 CHI3L1 LIMA1 NRP2 RFC4 BCLAF1 FOS PABPC4 RHCG UQCRQ SERPINB13 SLC12A7 TCOF1 EXOSC5 ZNF891 HMGB3 MSN MRPS11 GOLGA2 CASP2 CD82 ENO1 MPST FUZ WASHC3 TSPAN4 SLC2A4RG ASS1 SOX2 PSME2 HLA-B PFN1 FOXQ1 KRTCAP2 NOXO1 FSCN1 RPS23 OAS3 BRD1 LPP VPS41 C9orf72 TPRKB MMADHC S100A11 CYP2S1 DOCK4 S100A13 VCF2 NEDD9 RGS16 TMEM134 PPP1R15A EMC10 EXOC1 DDX6 CDK13 MAOA DUSP5 SOX21 GNG5 TC2N MPC2 LSM7 RWDD1 CHMP1B HAP1 CMTM6 PAFAH1B2 NDUFC2 EMC6 EXOSC3 AOPEP UBE2D3 NEBL ZNF354B RNF187 BBC3 NUDCD2 KIAA0232 CHCHD6 LNPK SRP9 TP63 RBMS1 NFKBIA SEC61G UBE2H MEPCE ZMYM5 RTF2 ERH TMEM11 DPCD YAF2 WWC3 MRPL41 FRMD4A NAP1L1 QKI HIPK3 HDAC1 TRIM22 C1QBP BMAL2 WDR47 EMC7 EXOSC9 FAM53C PDHB CNOT1 PSD3 TAX1BP1 COPS3 TOMM5 CREBBP IER5 CFAP70 VPS4B ECSIT FADS2 SLC1A5 PSMD12 NEDD8 DDX46 CTSB DIS3 HOOK3 RAB5IF COPRS ERGIC2 TIMM17B SDF4 PAIP1 TIMP1 CCDC186 TENT4B MIEN1 UQCRC2 MACF1 NDUFAF8 MYCN GORASP2 HES4 SHMT2 P4HA1 GBF1 PHB1 COXFA4L2 THOC3 MARK2 PSMA3 DENND2C SLC2A1 RND3 TMED9 ANTKMT SIVA1 ANKRA2 NSD2 TRIM52 ABCA3 RPL28 PRDX6 SEC61B OGFOD3 GPX2 SPEN SORL1 MTHFD2L DYNC1I2 CNKSR3 RAB2A ATP5MG ZDHHC13 CACNA2D1 ZNF598 ALDH7A1 FAM3B TSFM RPL37A PYCARD ZBTB7C OGFRL1 FAM117A TOPORS ARIH1 REST ZNF195 PDIA4 UQCR10 SMC5 ZCWPW1 MSANTD3 LGALS3BP PRRG3 ARL3 ARL16 TENT5C NHSL3 PPIL3 SF3B6 TST TAF15 ATP5PD SEZ6L2 IGFBP5 KRT19 CHORDC1 NUDT2 KREMEN1 PTRHD1 HAGH DLGAP4 STAT3 TCEAL4 KGD4 PFDN4 DDX11 CSTA COLEC12 EPCAM PIK3R1 PCOLCE2 PHAX RBIS TCIM ST7L NAA10 DTD1 SHMT1 GALT DNASE1 DNAJB1 KMT2A OSTC LONP2 CNTNAP2 WDR24 MRPL1 ACOT7 MRPS26 TENM3 MRPL12 IKZF2 USP33 COPZ1 ATP2C1 ISYNA1 VDAC1 ITGAE NDRG1 ZNF800 PIKFYVE CITED4 GSTO2 NIPBL ABHD11 SERTAD3 H1-4 MZT2A HEY1 DUOXA2 SLC25A24 TMC8 HLA-DMB KLHL21 BZW2 TMEM141 ITGB6 ZNF92 NAGK PRIMA1 CSRP1 SEC62 RNF43 SBDS CSRNP1 ADD1 TRIP6 METAP2 ZFP3 PMVK COX6C CDK18 TAF7 RPL39L SF1 MAD2L1 SWAP70 LRR1 RAC1 PTGES3 BIRC5 TSC2 RICTOR GADD45GIP1 DAZAP2 RPL27A RNF181 NCCRP1 SAR1B CAPRIN1 ARL5B BAG3 TCF4 RSL24D1 GLRX3 GCHFR FAF1 TMEM258 CAPNS2 SDHC RBMX2 ABI1 ITM2C SMUG1 KRT15 TMEM131 ISG20 THAP5 ZMYND11 SCD CHST15 BAZ1B CCT4 COX7A2 TGFB1I1 NPPC TRAF2 FABP5 NDUFA3 CLDN5 TRIM16 IL13RA1 PSMB1 CLTA FAM43A LGALS8 SLC25A3 NIPSNAP2 CCDC90B PDLIM4 RUNX3 CDC20 CRLS1 OSBPL2 PAX9 PARK7 GOLGA3 METTL25 THOC7 SNRPE MRAP2 SSNA1 COX20 GJB3 UBXN1 RPS27A HSP90AB1 ZNF276 ZMAT1 SPTAN1 PLEC ICA1 ANKRD12 PPP2R3C MRPL55 TIPARP TNRC6A SMDT1 DNAJC3 ATF2 MSL1 ST6GALNAC1 RPAIN CD164 LRRC75A GAREM1 POU2AF3 DLG1 TEFM CD99 PJA2 ERRFI1 BCL11A SND1 PRELID1 CYTH1 COL7A1 ZCRB1 ZMYM2 OTUD4 RNF114 MXRA7 RNPS1 TTC19 ANK3 RBM47 PSMD7 PDLIM3 IMMT DAPL1 FBXO44 CCNT2 SNRPN ANAPC5 RPL35 RAB32 SIRAL2 MSMB NANS MRPL40 GALNT11 NPB GSAP ASPG TRAPPC1 UBP1 IL27RA BTBD3 NEMP1 TRIM24 TRADD POU2AF1 HIVEP3 STK24 OTUD7A PCNA TSR3 GPS1 OAZ1 PRPS1 SP3 MRPL35 SDR16C5 AK4 RPL14 TUBB4B ING2 TK1 SRP14 RPL24 CD63 PPP1R14C LONRF1 SOD2 PHF3 RBM22 TMEM219 ANXA4 RPS26 PSMA7 CEBPD CDC42EP4 CTNND1 ORC6 YWHAZ PIM3 CHIC2 HSPA5 ALDH9A1 TRIM29 PACSIN3 SLC5A3 RRAGC MAFB PPP1R35 RIOK3 SSBP2 FAM133B FHIT RPS7 CTSA THUMPD3 COX6A1 C1orf115 MTLN USP47 NXPH4 HLF CHMP1A FDXR NDUFB8 RAMP1 CDC42BPB RALGDS ID2 HAGHL DEPP1 RIF1 MMAB MRPS33 RPL15 IL32 VSNL1 WFDC2 RASSF6 SYNJ2BP IZUMO4 RECQL NFYB ARHGEF35 CCT8 TRIB1 MRPL34 TWF1 AACS MGMT PSME1 PFDN1 STOML2 NDUFB5 TMEM45B EIF3A SRFBP1 TEN1 TMEM47 TMEM106C PRSS21 UBA52 TMEM45A MAP3K20 HSPE1 YES1 CHMP5 METTL15 SMG6 RORB CCT6A MRPL3 FZD5 MOB2 FERMT1 CFAP97 SON CEP15 TKT CPSF6 PRSS8 TRIM38 MBD5 DSG2 EDF1 ELP2 COA3 MRPS23 TRABD PSMC5 HLA-DPB1 NT5C EIF4B CDKN2B R3HCC1 CHURC1 RPL31 FLYWCH1 CEND1 PRDM2 DERL2 HSPA2 GSN TSHZ1 GPT2 SUMF2 TRIM7 EFNB2 RAPGEFL1 SDCCAG8 DNAJB4 ELP6 RPL10 PRDX1 MFGE8 C8G DDX3Y GALNT10 NAMPT HLA-DQA1 ZNF37A DUSP2 RPL36AL MRPS18C SYNGR2 ITPRIPL2 TMX1 GGA2 CLDN3 HES1 NTAN1 P4HB IST1 BMP2K PPARA ARMCX6 TMCO1 GHITM SERBP1 S100A2 FOXN3 ANP32A SNTB2 MRPL46 FAM107B SEPHS2 VANGL2 UQCRB ING4 SIK2 CD47 ZWINT CTNNAL1 RAB6A TMED4 SKI MPHOSPH9 NMRK1 ZC3HAV1 SEMA5A ARHGEF12 CEP170 TRUB2 IP6K1 FHL1 ITGB1BP1 MIS12 FXYD3 SIAH1 VPS36 KRT17 MYL6B PTGDS ARLN EMC2 U2SURP USP28 RMND5B MARCKSL1 GOLM1 SLX9 KLF9 ACO2 NECTIN3 PSMD3 C6orf141 GTF2I HLA-E CHD9 FAM89B STIP1 FHOD3 SDCBP DECR1 SERINC5 CCL4 TVP23C GPI ANKRD33B SURF1 FER CFAP251 FGFR3 VBP1 KYNU MUC15 EZH2 ENSA BCL2L11 AGRN ERAP2 PARD6B CYB5D2 RPL38 SPPL3 PPP2R3B OSBPL3 IFT74 NME1 RBBP6 RTRAF RHOA ARID1A SUCLG1 RBM4 CENPS TM9SF4 NDUFA5 KIF5B RALA CWC27 LBHD2 DCBLD2 LRRC59 ADAM19 CAPZA1 TSPAN1 YIPF5 HIGD2A WNT4 RNF19A KRT6B ECHDC2 BRWD1 F12 ROGDI ELL2 RILPL2 ANKRD37 PFDN2 ANAPC7 FMNL2 MRPS6 CD83 NCKAP5 KCTD12 GNG12 GNB2 EXOC6 ORAI1 CD46 TPT1 S100A6 RPS28 SRRM1 PLEK2 MERTK TXNIP STK3 RBCK1 PLCH2 CD44 CMIP NDFIP2 CPE PCLAF PSIP1 NSA2 APRT TRIB3 PLA2R1 NME3 DCTN2 H3-3A TNKS2 NOPCHAP1 KLF10 CTSD MRTO4 MKLN1 ZNF711 UTP3 TLR6 CCDC59 SLC25A43 MAP3K13 SFXN5 SGK1 ITFG2 NOP10 NDUFA12 UCHL1 RPS15 C12orf57 TLR1 MACROH2A1 BLMH TRAF3 GATAD1 SMU1 MGST2 GFUS ARHGAP12 GTF2A2 CNN3 RGCC MXI1 PLGRKT NCOA2 CLIP4 MRPL33 PDZD2 MAZ B3GALT5 NCAPD2 AHCYL1 UBR3 MEGF10 TMEM123 P4HA2 METTL5 TMEM178B BAZ1A TCAF1 LAMTOR2 CENPX PLPP2 RPS13 SELENOM CISD3 FAM114A1 PKIG SMARCA5 CCM2 PRKAG1 LDOC1 N4BP2L1 NFE2L2 GTF3C1 RPS15A REX1BD ZNF680 IL1R2 FBRS LTB4R NTMT1 MAP1B LYRM4 NDUFA2 NUPR1 LMAN2 PGGHG EEF1E1 COQ5 EGR3 ADSS2 TXNDC17 SNX13 MANSC1 RPS24 ZC3H12A LPCAT2 RAB3GAP1 SCLT1 COX11 FAM217B GLTP GLB1 TPI1 GAB1 NMRAL1 FLNB MRPL21 AHNAK CEP57 ASAP1 IRX3 CYP4B1 MARCKS TMBIM6 ORC4 ETV5 PDCL BLVRB MAB21L4 RBBP8 MCPH1 MRPS14 MIDN SMCHD1 EIF5A MYOF BIRC2 C14orf119 MRPL54 STARD10 FRK MLF2 ETS2 PPP2CB ASPH KCTD9 SRSF6 AKAP9 PPIF KIF9 PRRG4 ARFGEF1 IRF6 C8orf82 MYL12A IFRD1 MYADM RPL29 NAP1L4 CENPW CMYA5 TP53BP2 CERS6 PSMB4 CIAO1 NDUFA11 ITPKC GOLPH3 IPO7 SLC35B1 WIPF3 C2CD4B SNX5 SOX15 ZFYVE16 KCNC4 HYI SMC6 NRARP CIMAP1B ANAPC11 DNAJA4 LSM12 TMEM165 ANXA5 PTPN11 RHOT2 ECHS1 NUSAP1 RGS12 COA5 USP9X CAVIN2 RPL19 PDCD5 JPT2 ABHD17C YWHAE TUBA1B PRPF40A CD81 MT2A TAF10 TAF1D RPL35A NRDC PRSS36 GPNMB MORN2 PTBP3 COMMD3 TNFRSF12A UQCC5 RDH11 CEP78 ARCN1 BRD2 NDUFB2 CD109 MNAT1 LTBP3 CNPY2 RPL26L1 BBX CTR9 FUNDC2 KCNK1 SLC25A22 PPHLN1 OSMR HLA-C PALMD COL17A1 LY6D LARP7 MYBPC1 TMEM68 FZD7 SLC25A40 TNNT3 RAB7A EIF3D SDHB PTTG1 ZNF217 RPL6 ADM CIRBP ID3 CUL5 FAM111B PRPSAP1 PAXBP1 GCA CEBPA CCDC43 LGMN XPOT TXNDC15 MKI67 ATP6V1E1 FBXL3 WIPI2 KIF21A SBF2 PTBP1 CAPN2 JUND EZR DAAM1 ING1 TOB2 RPL7A NETO2 PSMD2 KLF2 NDUFB6 DENR VPS25 AZIN1 NFIL3 RASSF1 BBLN UQCR11 CIT CYSTM1 FAM234A CAPZA2 DTX2 TACC1 TMEM41B RRM1 DRG2 ELP5 URB1 EGR2 TMSB10 PIK3C3 CYB5A SERF2 RASSF4 DENND2B EFCAB14 RASSF7 DDB1 PARM1 CDC42EP5 RNF216 RDH16 STUB1 COIL BRCA2 ACVR1C WAC BHLHE40 LLPH HK1 PSMB7 DOCK7 ARL17A USP53 AP2S1 TMEM192 ODC1 PCBP2 RAB3IP MYSM1 TCEA3 PSMD11 KRT5 PDPK1 PFDN5 SLFN5 KMT2E EPHX2 PLK3 BLCAP BSG RHEBL1 HNRNPDL DGKH COPS9 PRKD2 SMIM10L1 RDH10 ITGA6 CCDC91 MORF4L1 KAZN HDIP1 CREBRF NDUFB3 H4C3 CLIC3 TDG ZNF451 GSTP1 VPS35 ARL6IP6 HEXIM1 SRP19 NDUFB11 MDH1 CFAP68 RHOB ZNF268 MVB12A UBE2I DUSP14 RHOV INTS6 JOSD1 RNF4 COX6B1 DGKZ ENDOG ORMDL2 BRD4 NCK1 LUC7L3 ZNF664 PIMREG NT5DC2 CALML3 RPL32 CFAP36 HSBP1L1 ZNF830 PITPNB SRGAP3 DSP NTRK2 UTP6 TERF2IP NDUFS6 SCOC SKIC8 IER3 NFIC PSMF1 SNX31 NR4A1 TRIOBP LMNA NUP37 RPS4Y1 PSMC1 FAM3A CFLAR ERBB3 STAM2 MCOLN3 DCTN3 EIF1 PLK2 PCDH7 RPL12 PROX1 R3HDM1 RRM2 EIF4G2 GABRE CD9 NUAK1 ZMIZ2 CHPT1 MBP ABHD5 TSG101 GXYLT1 ASCL2 PSMB6 SOS1 LEPROT NDUFA7 GALNT3 NDUFS7 SNRPC CENPU CDC42 MICOS10 AIMP1 FGFBP1 RPS2 C5AR2 FIBP EHD1 NPAT GEM TRA2A CNIH4 HMGN3 PDP1 ATPAF2 UBN1 IFT20 PDIA6 CCDC50 WASL PSMC4 SSB ATP5MJ SRSF8 TRRAP PARP1 PTPN12 GLG1 HBP1 CDK4 RPS17 PTOV1 PRRC2B MED31 OXR1 C19orf53 HMGN1 CCNA2 CENPP TPRG1 PGK1 TBC1D5 SP5 PEPD VEZT GNPTAB LY75 RPS29 BTG2 PKP2 EIF3L GSTK1 ARPC2 LGALS1 COL6A1 ATP6V1F MPZL2 CENPE RABEP1 PDCD4 MRPL11 SH3GLB1 OSR2 TXNL4A SFXN1 RASIP1 NUFIP2 CDCA3 NR4A2 DSC2 UNG GALNT1 EXPH5 TOP2B SNRPB DNAJA2 ACAP2 FADS1 CORO1B EN2 EPHA2 PPL GNLY ARL4A UGCG MBIP KBTBD2 RAB11FIP1 ZRANB1 ZNF519 ANXA6 BRI3BP GOLGB1 PPM1L HLA-F MT-CO3 NACA IQGAP1 METTL8 FDPS CKB SPOPL COL16A1 CALML5 DPM2 CCT3 TMEM132A COX7A2L SPG7 ITFG1 SAT1 BRAF COX14 SOX14 RAN IL21R ATG10 TWSG1 COX5A TMA7 ARFIP1 BLOC1S1 POLR2K BRI3 PFKP PPP4R1 NDUFB7 METRN MRPS15 YPEL3 YBEY ZBTB18 CHCHD2 HCK RHBDL1 FNBP4 NAA38 RBM3 TMF1 ERICH1 DHPS ACTL6A GAPDH KLF6 ZDHHC3 HSPB8 CYLD PA2G4 PHPT1 PPFIA1 TNFRSF14 CDKN3 SLC25A6 IRAK1 NOP53 IFT38 TMEM9B ABCA13 SEC11C TMEM14A QDPR PDS5A PLIN3 AMOTL1 MCRS1 CDCA7 RSRP1 TANK DNAJC19 GATM CUX1 PSMA5 PRCP SMC4 MRPL42 AHCTF1 SMAD4 LYN RAB11FIP5 FRYL PSMD14 TENT5A ICAM1 LRP1 TENM2 YEATS4 SERTAD1 ATP6AP2 MBNL3 SYNJ2 BHLHE41 PMAIP1 RDX HTATIP2 GRN YWHAG BCL2 MT-ATP6 FOXM1 RFC5 URM1 NIN MYCBP2 TMEM14B SLAIN2 NUP58 MOCS2 SPOCK3 LGALS7 SNCG EI24 ASH1L TMSB15A KLK11 CDC42EP1 WNT5A TRAPPC2L MAP9 PKIA UBE2N NFKBID PARD6G NICOL1 MRPL22 ARHGAP32 SPATA33 CAPG RBM39 HNRNPA3 GLYR1 ANAPC15 BTBD10 AFF4 CDT1 DPM1 EIF2B1 EGR1 CD151 CLCN3 COMT HOPX CXCR4 NDUFAF2 SRSF1 WASHC2A RPS27L MAFF XBP1 SRP72 ADIRF FBLN1 PAXX UBXN4 NECTIN1 GAR1 FAF2 MGST3 NFAT5 SMIM14 CLDN1 LY6E WNK2 DSTN BRD7 CDH1 NIFK CCNB2 IL4R CCT7 CNBP COX7C RBM26 RNF130 RB1CC1 PDCL3 SLC7A2 PDXK EPS8L2 CAV2 PER3 AGPAT2 DDX17 NELFE DPH3 HCAR2 MRPS5 EGFR ZKSCAN1 SPAG17 RPLP1 RELB RALBP1 CLDN10 STRAP IFT80 HSPG2 BCR BAIAP2 RAB42 NDUFS5 CAVIN1 KIF22 FTH1 THBD EXOC3 CEP44 HECA ICAM2 ORAI2 AP1G1 MRPS27 NDUFB1 EMG1 E2F8 PKM C1GALT1C1 SNRPD2 GGH NBDY AFG3L2 DRC9 KNOP1 NOVA1 IGFBP3 CTTNBP2NL MYC FBXO27 ANKRD10 CAP1 PKDCC NECAP2 KLF16 ATG101 HSP90B1 LDHB CCL5 SELENOW COMMD4 VHL MED21 DDX3X DYNC1LI2 TMEM179B KRCC1 UQCC2 RLF TSHZ2 RPL41 SOX9 PRH1 MZT2B RACK1 TUFT1 NUDT5 ATP5PF PAMR1 TTC39C LTF NR2F2 PLEKHA1 RAD51AP1 RALGAPA2 MECOM ATF4 SNF8 ARHGAP1 VCAM1 RPL39 COXFA4 ATP5F1D CPNE3 EEIG2 USP46 WWP1 RPL5 PEX1 MRPL50 SMC2 FOSL1 RAB13 MRPS7 CLK1 ANO1 SPIRE1 NFIA RASEF SOD1 PSTPIP2 NAXE ADGRA3 SAP30 SOCS3 TNFAIP8 UBE2QL1 CALM2 UBE2C TOB1 MLEC N4BP2 PDZD11 STK17A TTC17 TSR2 ANXA8 CELSR2 SMPDL3A PLP2 MSI2 NR3C1 ALDH3A1 EP300 ARSD UBD NDUFS4 EIF4E2 FEN1 SKAP2 MED25 TRMT10C DSC3 KLF4 RAB14 PDS5B CDKN1C N4BP2L2 VCL EPAS1 KCNMA1 PHF20 TRIAP1 IDH3B VSTM4 DRD1 POLR2B ARID4B BLVRA EXOSC1 SNRPD1 COBLL1 LDLR PNN ITPA FAR1 LRRIQ1 GLRX5 EVA1C XPC IFI6 TTC1 DDX24 DNAJC4 ZBED5 KLF11 C1GALT1 PIERCE1 VMP1 FKBP1A CEBPZOS ATP5ME SYPL1 BOLA3 EAPP CRIPT PCM1 GMNN UQCC6 SFPQ KIAA1671 PGAM1 AQP3 LAGE3 RPA1 PSMG1 NASP AMN GNAI1 PLXNB2 DMAC1 AMD1 ATXN2L B9D1 BRK1 CDKN2AIP PICALM MID1IP1 LIAS CENPV RNF11 CYP2E1 MRPS2 ZBED11 EMC3 COX8A S100A14 SLC35E3 PNPLA2 RPL36A CDK10 WSB2 SPTBN1 COX5B MICU2 EIF4A2 ALKBH2 MDM2 NFKBIZ AP2M1 ID4 CUL1 NMI FANCA MIF PWP1 CLIC1 UTY TMEM160 SPCS1 TCF20 FAIM MPG CYP24A1 CYP4F12 NUP98 GPC1 CIB1 MRPS21 HIVEP1 CCSER2 ARHGEF5 DDI2 EEF2 MT-ND6 NUMA1 ETV6 RNH1 KRT8 ATP5MC2 ACTB SAP18 OSBPL1A CFAP53 MORC3 TAF4B MYLIP CCDC190 SIPA1 HAX1 MT1X SETD2 SRSF11 WWTR1 MAP7D1 SLFN13 FOXP2 ACAT1 DBT ST13 CCNL1 FKBP3 COMMD2 SUGCT RNF212 RPS6 TMED2 PPIC HLA-A ADI1 CREBZF RPLP0 PON2 URI1 RSBN1L ACTN4 ARL6IP4 SH3BP5 NOS2 NABP2 CUL3 DIAPH2 NOTCH1 MICOS13 ATP5MC3 COPS8 IMPA2 RPS21 DSG3 DLGAP5 TMEM256 CTSO ITM2B CDKN2A BAZ2B PITX1 NDUFB4 XRN2 SEC13 MRPL47 MRPL19 HIRIP3 OST4 CEMIP2 CBFA2T2 ADAM23 UTRN COA6 FXYD6 RERE FUS ICAM4 NPM1 ETV4 SLC6A15 STXBP3 COX7B TRIM44 TSC22D4 PSMD6 APOOL NOL7 GNG4 POGLUT3 SMIM22 PTMA SPATS2 PKD1 ROBO1 CRCP ATG2A HNRNPA1 CD2BP2 ARPC3 ARMC10 NUP107 PALLD STAG2 RHOC HERC5 H2AX CCNB1 CEP135 PPP4R3A SEMA6A TMPO DGUOK FOSB KRR1 RPSA RPL27 SSR2 ZC3H15 ATP5F1B PIN1 NEDD4L SSX2IP ADCY3 ZBTB25 COL4A4 HSD17B10 HGSNAT SEMA3C PNPLA8 GPN3 SLC9D1 MYH9 UXT ACAT2 TNFRSF18 CFD SUSD4 ZMYM4 MAPRE2 RPL23 FABP6 OGA CLDN4 CHCHD10 CCDC88A HSPH1 PTPN14 ANKRD11 RNF138 JAK1 TTC21B ARHGAP45 RRAS CDC50A CISD2 SRPRA BTF3 ECT2 HLA-DQB1 PSAT1 DNAJB6 STMN3 MICALL2 GLUD1 TSPO BCAP29 MBNL2 ACP1 MT-CO1 SRA1 RPL23A POMP CYP4F3 SOCS1 S100A8 SLC25A5 RSF1 CILK1 GPR15LG MRPS22 PABPC1 PPP1CC FAM162A KLHDC7B MGAT5 MARCO HERPUD1 CSF2RB LCORL ZC3H6 LPAR6 QSER1 DNAJA1 DAD1 UROS FOXP1 TIMM10 TAPBP ARID5B ARF3 ALCAM M6PR ARK2C IGFBP2 BUD31 RNPEPL1 RAB31 PPIB TRIQK ILF2 EIF1AY PTMS BTNL9 DYRK4 TOP2A TSC22D3 BRD3 TAMALIN TNRC6B MRPL14 GPR161 RAB12 TXN SUMO2 CCDC124 DUSP10 ILK PRSS23 NDUFA9 SUMO1 RPL13 ZNF493 PARPBP PAX6 RAI14 HS3ST1 SORT1 PDHA1 FYB1 ACER3 ERF FST SKA2 STX4 CCT2 NCALD SCNN1B RBPJ PAIP2 STING1 PPM1K LNX1 NDUFA13 ID1 TPST2 DNAJB11 TAF9 ARGLU1 PYDC1 CSTB PARL C12orf75 TANC1 PYURF NHP2 CXCL1 SNCAIP INTS10 UBL5 DDX60 ATP5MK ZBTB20 SLPI RABGGTB GNAI3 ARHGAP8 TCF25 TMEM150C PNRC2 MTX2 CDKN1A BDP1 PUM1 ISG15 TNFAIP3 GBP4 SLC16A3 CEP83 RNASEH2C TMEM230 GPD2 COPS4 MCL1 RNF19B PIK3IP1 APPL1 HDLBP SOCS4 POP5 YBX1 UBE2D2 PPP2R2A SMC1B DPYSL2 FOXO1 MCM6 ATP5MC1 TUBB2B PGM1 EDDM13 JAGN1 ZNF511 ATAD5 MTPN SERPINB2 UBE2S MRE11 SELENOK MRPL44 IER5L UNC13B TCF7 SGMS1 POLR1D SEC11A SPTY2D1 RAB25 OGDH CMSS1 TLK1 DUOX2 COX17 HINT2 PKN1 PPIG CCDC71L HLA-DRB5 RPL22 FBL UQCRC1 RNF7 MIB2 PKP4 AURKA DUT OLA1 SLBP PHF13 S100A10 N4BP1 KIF16B IFI16 POU2AF2 AHR TESC AURKB ZFTRAF1 TUBB6 REL UQCRH IFITM3 CHD6 PARD3 CLDN7 UBE2Z TXNDC9 CAV1 SEMA3D ATF3 HLA-DMA DEFB1 DOHH

Column: 12916_2025_4392_MOESM6_ESM.xls-Comparison_1B-Unnamed_0
Genes (1747): HLA-C SPATA33 TP53AIP1 TFRC NPM2 SESN2 HES1 GADD45GIP1 PNISR RUNX3 POLR2A PTGS2 SNX8 DDX39A DNAJA1 EPN1 PRXL2A GSTO2 S100A2 COX6B1 PRKAR1A RNF19A ZNF292 SLIRP BANF1 RETSAT CBLN2 GNA11 VAMP8 HRAS CHD4 ERCC1 CD63 SPINT2 ZNF750 PPP1R14B LTBP4 KCNK1 SNX31 ATP5MC2 SH3BP5 AGTPBP1 RNF212 RELCH ENPP6 KRT15 FANCA JOSD2 TOMM40 PPIF PIK3C2A CPE CD81 BRD9 CAV1 LRPPRC ARHGAP26 PSD3 H3-3B TRIM2 HERPUD1 G3BP1 MNAT1 PAPSS1 DAD1 NDUFS6 KLHL21 PSME2 CISD1 KAZN RPRD1B LMO7 FOXQ1 MAP3K1 TRMT112 NENF RPL36AL CAVIN1 CARS1 PHKB CD70 DDX3X EMP3 VDAC1 KRT8 CAMLG PYCARD PICALM NDE1 SLPI EZH2 RAB34 AFG3L2 PSMD2 TENM2 SIAH1 INTS10 RPS15 FAM120A ZRANB1 SYCP2 ATF5 PFDN2 LMNA ERCC6L2 FAM217B FAM13B B2M LSR ZNF721 NRP2 LTF HLA-F SNCG C6orf62 CSNK1A1 AGRN SMARCA2 IGF2R METTL9 TENT5C ECI1 PDAP1 RSRC2 GGH CDKN2D ANKRD17 FXYD2 CCNG1 RUVBL2 VPS13C ZC3HAV1 ZNF141 DNAJC21 BHLHE40 KCTD20 CLEC1A BLVRB WDR36 OTULIN BCL11B EAPP SOX9 ATP1B1 SEC63 ABI1 SMC5 SYNCRIP CDC42EP5 NPM1 PSMC5 LY6E SERF2 CASP3 RNASEH2B KRT6A RPS23 TXNIP EXOC1 ATP6V1H SCAND1 CEBPD MT-ND6 CDH1 RBM47 ARF4 TSPAN8 SOX14 PLAAT4 PSMD10 RPS11 ESRP1 ADH7 TALDO1 ALDH16A1 HSPA1B PRMT1 BRWD1 PER3 CELSR2 SPDL1 CAMSAP1 RNF168 PSTPIP2 GALT AP1S1 H1-3 CKS1B RPS6 FXYD3 BEST2 CD9 ZNF880 MTX3 USF3 TENM3 BTG2 NPHP3 ATG12 SLC25A4 CHD2 MT-ND3 ZNF276 LYRM7 OTUD5 ETF1 CSTA POLR2B NFKBIZ TXLNA YIF1A MACROH2A1 KCNMA1 UBE2D3 TSPO SPTAN1 SAT1 AHCTF1 NHERF1 SLC44A1 RPS19 PARP1 LRRC58 WDR54 SMCHD1 PLCH2 KLF4 FIS1 PNRC2 POMP SETX SEPHS2 NME1 RMI2 S100A13 WAC EIF4E3 MMP28 POLR2J PPP2CA PSMA1 MZT2A N4BP1 RYK LSM7 JTB ARFGEF2 FBL KDM3B ATP2A2 CDCP1 HMGN2 DSC2 PCGF5 KPNA4 CDC37L1 MYL6B HLA-DRB1 KATNAL2 DDB1 KITLG CLCA2 S100A11 KLHL15 RPS27A CAPN1 CD164 GEM LRRFIP2 WNT10A PSMD4 PHF5A RASEF SNRPB2 PDCD5 RTKN2 ITPRIPL2 SRSF9 CSRP1 NCBP2AS2 PLEK2 AOPEP HMGB2 SNRPD2 EGR1 TMSB10 AKAP17A MZT2B UQCR10 CCL4 NFKB1 AKIP1 HLA-A STEAP1 GRAMD2B SFT2D1 MORF4L2 DIAPH2 CEBPA RNF4 FOSL1 USP31 PAX1 NR4A2 ATP6V1A TBCB CSF2RB GPI CYBA SPECC1 CBX6 PSMB3 TCF7 DUSP5 IL13RA1 ZNF33B IER2 RPA2 ZSWIM6 PPIA CITED4 NEDD4L VPS13D NAA50 HSPA1A RIGI RAB14 EPAS1 SELENOW RPS12 ADI1 EMILIN2 ISCU SLC25A24 DICER1 RSL1D1 CAPN7 SPINK5 DHFR RDH10 MSMB SENP6 ABCF1 VASP IDH3A ATF7IP RPL8 NXT1 DCTD H2AX ARRDC3 SMIM14 UFL1 RPL7A EXOSC5 EXOSC8 HLA-DPA1 PIM3 FAM133B SNAPC1 HBEGF C5orf24 CCDC146 APRT TRPC4AP KRTCAP2 ATG3 ANKRD11 SIMC1 SLC9A1 TOP2A CLSTN1 FAM3B TRAPPC11 RAD17 AFF4 GJB5 PSMA2 UCHL1 PRELID3B UQCR11 ATOX1 POLE4 NOSIP HLA-DRB5 ALDH3A2 NDUFB2 RAD50 NFIA CPEB2 SH3RF2 SUMF2 MMGT1 NFIC IFRD1 RPL12 YTHDC2 WASF2 WDR26 COMMD6 CNTNAP3B PTGES3 CMC2 ETV6 PAX6 FOS RNF19B RAD1 ATP5PO PDLIM3 G3BP2 NSMCE4A EIF4G1 SSBP2 DDX5 TOB2 ZDHHC17 SERINC5 LAYN GSTO1 HMSD MIER1 COL17A1 ING2 ACOT11 MRPL52 ATP5MG CDK12 CDKN1A PRRC1 ARL6IP4 SNX2 CEP250 SLIT3 FGF9 TMF1 SYNGR2 NAA38 CSRP2 TNFSF10 TPX2 BLOC1S1 AKAP13 RFC4 MSL1 SH3BGRL IFI27 PHYHD1 PANK3 WDFY4 LY6D CTNNA1 TUT7 ZNF207 RPL32 CKS2 BORCS7 SACK1B PLAGL2 RRAGC HSPH1 SRSF4 TFAP2C SLC30A5 FABP5 QTRT1 MSN GSTP1 FNIP1 BRD8 CTR9 NUFIP2 PTPN13 MBNL2 CNOT6L GNG8 GADD45G PSMD8 FUS RBP1 PURA BIRC3 IRX3 ITPR3 TRIM38 BCL2L12 CLNS1A ODC1 ARLN NDUFA12 TBC1D9B PRRC2B BBX NPEPPS EIF2S3 TMEM41A NOTCH1 GINM1 GALNT11 PLEKHA1 RUFY3 STX17 MMP24OS WDR82 MRPS10 SMC1B CNKSR3 CITED2 RAB11FIP1 DIPK2A RPL28 RASD1 NR4A1 EIF3G SKIC3 CHST12 SELENOM RABGGTB PCBD1 TCAF1 TC2N NOXO1 TRAPPC1 CHMP1A EIF3A IL2RG UFD1 CMTM6 KDM1A KSR1 SIVA1 NOP56 DERA SCD5 VTA1 NSA2 UBA52 NAT14 CDC42BPB MRPL11 DHX29 CALML3 ACTN4 ZNF106 UBLCP1 SNX5 SDR16C5 SMIM22 DSC3 CSRNP1 ADGRV1 FJX1 FEM1C SERPINB13 CRNKL1 NPC2 CALM1 ADAM23 NETO2 RPL37A MYO10 NPW SEC31A KNOP1 TRIM23 PIH1D1 PRKAR2A NBDY PLEK NEDD9 NAGK MAD2L1 DDX3Y ZNF428 MYLIP CYP27A1 CTHRC1 CAP1 KLF5 BMP2 CANX FTH1 SOCS3 KMT2C RPL37 NUDT5 SYPL1 ZBTB18 POLK VSNL1 IFITM3 TIPARP KDSR RASIP1 MDK CEP44 MT-ATP8 CPAP PATJ ZNF511 MAPRE1 GOLGB1 STAT1 TPP1 YME1L1 BAX MRPS12 CDC50A STAG2 RPS10 MYSM1 HMGCS1 FGFR2 SEM1 RPL31 CHI3L1 GSPT1 ZKSCAN1 TGFB1I1 CCDC74A MAP2K3 RASSF4 EHMT1 TENT4A TOPORS ELOB ABO NLRP1 TP53BP2 KRT5 KIAA1191 RICTOR COMT NDUFC1 BAG3 SPAG9 ATP1B3 F11R PIK3C3 DIDO1 DSG3 RABAC1 GPNMB SYAP1 SLC31A1 MDM2 SUMO1 SERPINF1 FAM199X TMEM106C PSME1 FAM89B RPS18 STOX2 TMEM178B EFNB1 TMED7 NIPBL BMP2K HES2 TPI1 LAMB3 TM9SF4 FKBP4 IPO7 NFKBID MAGT1 ERP29 SORBS2 C3orf52 TRPS1 RASSF5 PDCD6IP PLCB1 ATRX ORMDL2 TUBB2A CHST2 TUBGCP2 SLC12A2 NDUFA11 LRPAP1 ST7L ZNF451 AKR1C1 SCOC FBXO32 ANTKMT NDUFB8 RLF NPB SVIL IGFBP4 SHMT2 KRT16 KLHL24 BCL7C DCTN4 KCTD9 IER3 RPS15A BAG1 KLF9 PLK2 PSMG1 NSUN2 DMXL1 HADH FTL NTHL1 MT-CO2 KIF1A ITCH HLA-E CPEB4 FRRS1 PHLDA2 GOSR1 DST CHMP2A ABCA1 PTPN14 PALMD CHMP4A VPS35 MAT2B CAND1 OST4 TCERG1 SCAMP1 PRKX NFIX JUN HELZ RAP2B IER5 HCCS CALD1 GABRE RHOA RBM39 OGA MT2A BCOR CEP20 TCP1 OSR2 IZUMO4 CROT XRCC1 LONP2 KIF16B SREK1IP1 BICD2 CYTH1 C5AR2 RALGAPB SMIM26 NDUFC2 ANKRD28 BPNT2 PPARA FER SIRAL2 CAPZA1 NCOA7 APC SREK1 RAN ZNF354B DDX39B CORO1B PLPP5 MYL6 ADNP TRAPPC6A CNOT8 ZNF217 EEIG2 HNRNPAB GBP4 TXNL1 CNOT6 THYN1 ARID5B FBXW11 CLCN3 EPHB6 FYB1 RPL11 FAM53C TOP2B AP2S1 SERPINB5 PSMD3 ITFG1 PRPF38A MARCKS NT5DC1 RBM42 CHD6 STMP1 GTF2B SIGIRR FUBP1 WDR47 SLC25A5 ENSA NUP98 ZNF148 SNF8 VEGFB BTG1 COPS9 LARP1 NRIP1 PEPD DMAC2 ARF5 NAPG SRRM1 HBS1L HOPX CCL5 TXNRD1 MRPS5 UBE2QL1 SAR1B NFE2L1 PSMA3 PTGIR EIF1AX TLE4 SAP30L PLTP LSM4 WDR41 ERGIC3 RPL39L CDC42EP1 COX6C CYLD LGALS3 SETD2 GAPDH S100A6 NABP2 TSEN34 UGCG EBPL ACADVL ACO1 EGR3 CYP24A1 SNRNP70 EP300 ANXA1 ETHE1 KRT18 NEDD8 THBD POLR2L BRD3 GGA2 SOCS1 SERINC1 KRTCAP3 ZC3H14 LURAP1L GAS6 SIRAL1 PPIL4 SEC11C LGALS1 MSL2 NCOA6 NOVA1 LBHD2 SMAD7 HNRNPH1 N4BP2 SYTL1 MAP2K2 MIB2 LRIF1 PFN1 RSRP1 TMEM230 RTRAF PALLD PHF20 RAB13 DTYMK YES1 MAFB ZMAT3 CHN1 H1-5 SAE1 IRF6 MCM7 ANKH RALGPS2 NDUFB7 WAPL PHLDA3 NDUFA6 COL4A4 HES4 CEP350 ZBTB43 DSTN ANAPC11 PIK3CB DUSP2 ECH1 KLF10 RPS16 TARS1 CYB5A RPL9 CTSD PTPN1 RBMS3 CAV2 DYNLL2 CCL20 METTL26 TSC22D3 PSMC4 CLDN10 GGT6 VPS29 NAIP NDUFB3 GNG4 TACSTD2 WSB1 PER2 GTF3C4 BRD10 RIOK3 EFNB2 XRN2 HLA-B QKI COX7A2L TARDBP CST3 WNK2 CLINT1 RBBP6 ZNF618 RGS16 BTN3A2 EPHA2 LY6K PTBP3 MCM5 NFX1 ISOC2 PTTG1 ZNF480 EMD TMEM54 NPPC EIF4G2 MIDN COPS2 MRPL57 UBR2 SYK PPP1R15A CREB3L1 BRCA1 RLIM SERBP1 NDUFA3 COX14 BTG3 SAMHD1 TMEM258 TYMP CLIC3 CAT S100A9 TMC6 BCL2L11 SRSF2 GJB2 C19orf53 MBP RPL38 RABL6 KRT7 LRATD1 ADTRP TST CD46 STK17A CCNI CLU INSM1 TRIM22 PSMB5 SCML1 CAST SLC39A6 GTF3C1 ASTN2 MARCKSL1 B4GALT1 WNT4 RARS1 RPS9 RGS12 MSH3 ANXA7 C8G DNAJB4 NET1 RANBP1 CYP4F3 CBX4 TAPBP ZNF787 HLA-DPB1 CYB5R1 USP9X MTDH HMGB1 RGS9 EPCAM PLGRKT TEAD2 RPL36A CD83 SLFN5 GADD45B CLIP4 RPL13A CREBRF MAN2A1 MAST4 PCM1 PRSS23 OSBPL2 IER3IP1 REST ZFP36 RELB NR1D1 JUND NFIL3 TUBB4B EN2 CD151 MAML2 PRPF31 SKP1 TRIM28 GAPVD1 ITGB1BP1 RPS5 TMEM33 EIF5A ARPC1A ATP2C1 CLDN3 LDHA SLC5A3 F12 RPL35A GNG5 TNFAIP8 NTAN1 SERPINE2 DECR1 UBAC1 MAP1LC3B PRPF8 LCORL ZNF791 HNRNPM LDLR REXO2 CYP4X1 GJB3 DHX15 RPL7 CD2AP RNF138 PSMC3 CD109 KRT17 OGFRL1 HLA-DMA ID1 TNPO1 PRDX1 DAPL1 TTF2 GOLPH3 RACK1 UBQLN1 MIF TNRC6A IMPA2 TMEM238 RPL15 SNRPF RPL21 RALGDS COX6A1 TNNT3 WNT7B GNAQ RC3H2 ANTXR1 TRIM47 HINT2 JUNB MNS1 DBT GRPEL1 EMC10 ARHGEF3 IRS2 PAFAH1B3 RPS19BP1 UBA2 TSC22D1 GLUL RALGAPA2 AP3B1 HEXIM1 POU2AF2 MT-ND5 GPX4 PNKP ARPC2 H1-4 RRAS ABRACL CLK1 TAF4B UFC1 PRDM2 ZBTB11 TMEM160 NR1H2 SRP72 MRPL51 RYR1 INTS6 PFDN5 EIF3K CSNK1G3 SEC23B CMYA5 DHRS4L2 HLA-DRA FGF2 CLEC7A TLR2 BCAM ANKRD37 DMD CHCHD2 SNRPD3 FIBP SNRPE PDLIM1 XAF1 SUGP2 IAH1 COXFA4 ZFYVE16 ATF3 TENT4B ECHDC1 PRRX1 DNAJB14 SERTAD1 SLC12A7 MRPS21 SPTY2D1 TMED5 BFAR RGS14 LEMD1 PUM1 LAMTOR4 ZBTB20 RPL24 TSTD1 PSMB2 SUB1 RPS29 USF2 IFNAR1 EZR MYL12A ARHGEF28 DCP2 SHISA9 BCL11A LAMP2 FBXL5 MRPL36 DSP STX16 GPBP1 C12orf57 MCUR1 PHF13 RPS3 SELENOH CALM3 RPL13 NUDT1 MED26 ANXA2 DNAJA4 MDH1 GAREM1 EMG1 BEX3 ZBED11 IL27RA SFPQ SSX2IP ZC3H12A RAB38 ETFB DAAM1 TLE5 BDP1 ATF4 RBM4 FOXE1 ZFAND5 ARHGAP28 ADD3 EMP2 PARP9 SERTAD2 CCDC34 U2SURP HSPA9 C2CD4B SIRT1 CDKN2A CLIP3 HSPA6 PRDX5 NTRK2 POLR2I CENPP OTUD4 REEP5 OPA1 MFN2 FXYD6 DRAP1 TNFAIP3 SURF6 RPL7L1 TPT1 LDHB FNIP2 SMC1A IL20RB TOB1 ARID1B GPRC5C HELLS CHURC1 NOTCH2 ANAPC5 RBX1 NDUFS8 TIAM1 ECRG4 ZC3H15 MRPL18 DNAH11 SSB ZBTB35 C1orf115 ITPKC HSPA4L ACKR3 CACUL1 CDK4 CERT1 NDRG1 HSPE1 CSKMT ASRGL1 ZNF267 MECP2 EXPH5 ID3 PSMB8 CAPRIN1 SALL3 TERF2IP RPL27 ERAP2 SCNN1B SPOCK3 PNPLA8 BCAP29 NR3C1 ID2 HTT ERAP1 COXFA4L2 TMEM9B EEF2 RHEB ARPC3 TAP1 ARL5B ZNF331 ERBIN AGAP1 HNRNPUL1 AMD1 SUN1 CLEC2B SNX3 CLK4 ALDH3A1 RNF11 DYNLT2B USP33 USO1 ELL2 RPS8 ZNF770 GRINA BACH1 PGM2 PLK3 LNPEP NRXN1 RPS24 PTP4A1 BOLA3 CLDN5 MYC DDX24 EIF4A2 LITAF DCTN2 TUBA4A RPL10A NEBL RYBP TINCR NECTIN4 ITGA6 LIFR ZWINT TK1 ALDH9A1 PDHA1 HTATIP2 TRAPPC2L RPL35 ARHGAP6 UTRN HDIP1 MED10 TANC2 RPL29 CTNND1 SPATS2L UBE3A GNLY CHD3 MTREX SERINC3 ASXL1 IQGAP1 TRIM8 CD44 HSP90AA1 PPP1R15B TRIM24 RBM12 DNAJA2 KRT19 COL6A1 CCDC112 REX1BD HP1BP3 RAB27B DYNLT3 RAC1 PSENEN EIF2S2 BTBD3 LAMTOR1 IRF3 RBIS KIAA0232 RHCG PA2G4 FCGRT RPL36 ZFP36L2 IER5L COMMD3 ZBTB16 HMGB3 NEURL1B MACF1 DEPP1 ABHD5 HSPA8 APEX1 PAK1 SLC25A46 SUGCT PDE4D MYBPC1 PDE12 ANK3 TCF25 CDK2AP2 RMP64 ID4 SFN NDUFB10 PPM1N AZIN1 FABP6 BRK1 HPF1 DYRK1A KIT GPCPD1 GRN IGFBP5 SNRPG CEP15 ANKRD29 S100A8 MAPK9 CD74 B4GALNT2 TUBB2B ARPC1B RHOV PARP14 TFAP2A DLGAP4 HSPA2 MAB21L4 RPS4X MT-ND4L METRNL SRD5A1 LGR5 PIAS2 ATL2 HMGCR STT3B PNPLA2 SLAIN2 TMEM47 XRN1 CCNT2 LARS1 TRIR C14orf119 IRF1 PDPK1 INSIG1 LRBA CHD1 CPPED1 C11orf16 EHF RPS25 CCNL2 TACC1 ARFGEF1 CGAS IGF2BP3 BRD7 TGIF2 PDLIM4 REV3L PPARGC1B PHACTR3 CDH7 GTF3A MTCL2 GPX2 DPY30 GCLC SQLE DNAJB1 LYST MCL1 A1BG CCND1 IFT54 TUBB CH25H ARHGAP10 NMU JMY JMJD6 DDX60 ATP5MC1 FKBP1A XG CETN3 RPS26 DNMT1 PAX9 SMARCA5 BCL2 SAA1 IVNS1ABP NCCRP1 HLF ARAP2 SMIM1 FMR1 RPL17 FKBP3 CCNH BCLAF1 RHOC NUP153 CD82 VCL NFIB DNM1L PGAM1 CYP4B1 PMAIP1 ZNHIT1 HSPA5 LAMTOR2 FBXW7 BRD2 MGST3 EPS8L1 RRBP1 TMEM123 RIOK2 CTSV RUFY1 FAT2 UQCRFS1 MRPL42 SFXN1 EIF1 EFCAB14 CD24 IP6K2 MT-ND1 CAPNS1 PHF10 PABPC1 ATP5MF PDLIM5 SERPINB2 JAG1 CMIP MIGA1 PSMB6 HUWE1 CHEK1 CDC42BPA CHPT1 BRWD3 CDK16 CLDN1 SPCS2 FERMT1 DENND2C RNF220 MUC15 USP47 USP38 SOX6 FBXO8 MACO1 PHF3 IRF2BP2 DUSP10 SREBF1 SSR1 STARD10 CCDC88A ZFP36L1 POP4 FUZ NOP53 PTMS KLF2 DNAJC25 RAMP1 AUH LGALS7B CALML5 RPL22L1 TNNC2 PSMD13 TXNDC17 RPL23 NASP WBP4 PMVK LTBP3 H1-0 ICE1 PMPCA LDOC1 GLRX3 IFFO2 RPS14 ORC6 PNRC1 GFPT2 MSMO1 PYDC1 CYSTM1 PRP4K SPG7 RPL39 TRAF3 RAI14 EFNA1 TRIB1 IL21R DTX3L ARIH1 NRARP ATP6AP2 SEMA6A TSC22D2 BLCAP SDC1 GM2A SMAD1 LPIN1 FCGBP GBP1 PDRG1 CDKN2AIP KRT13 CBFA2T2 PDS5A PJA2 PSMA7 RPL26 ADRM1 RGCC KIF3B RAB32 FOXC2 CDK10 HSP90AB1 NAMPT FOXA1 HLA-DQA1 UBE2M BAD GOLGA2 PSMB4 NME4 GLO1 IGFBP2 VGLL4 KCTD1 MCPH1 TCIM GNAI3 RHBDL1 WWTR1 ERH TENT2 PPP4R3A CUL9 EEF1A1 ZNF33A RPL5 CLOCK PRKAB1 SKI UQCRC2 VMP1 TTC3 CYP2S1 MICOS10 PLAU CLIC1 CPNE1 RPS3A SDHA KDELR1 CCNL1 BZW1 HLA-DMB ATRAID NSD1 S100A10 TMEM147 ZNF414 ASCC3 FRYL NUPR1 DCAF7 OGT SLC1A5 SOCS6 NQO1 SPEN RRM2B RAB12 RPN2 GSTM3 RABGAP1 CHMP4B IL6ST ETFDH SP5 DCAF10 POLR1D H4C3 ZNF654 RPL34 MORC3 OLFM1 RNF152 AGGF1 MED13 PSMD1
